Gene lists read by software from the paper's tables and supplementary files (Rummagene). Names were converted to human gene symbols, whatever the organism studied; row order is not kept.

Genes (7): TLR1, TLR2, TLR3, TLR4, TLR7, TLR8, TLR9
Column: srep26350.nxml--Gene_symbol
Caption: TLR family including TLR1, TLR2, TLR3, TLR4, TLR7, TLR8, and TLR9 (Fig. 5A and **Table 5**)  Expression of toll-like receptorsTLR2TLR3TLR4TLR9TLR1TLR7TLR13TLR8

Genes (10): IFI44, IFIT1, IFIT2, IFIT3, MX1, MX2, OAS2, OASL, PYHIN1, RSAD2
Column: srep26350.nxml--Interferon_response
Caption: TLR family including TLR1, TLR2, TLR3, TLR4, TLR7, TLR8, and TLR9 (Fig. 5A and **Table 5**)  Expression of toll-like receptorsTLR2TLR3TLR4TLR9TLR1TLR7TLR13TLR8

Genes (13): CCL19, CCL2, CCL3, CCL4, CCL5, CCL7, CCL8, CXCL1, CXCL10, CXCL12, CXCL13, CXCL16, IL7
Column: srep26350.nxml--Unnamed_3
Caption: TLR family including TLR1, TLR2, TLR3, TLR4, TLR7, TLR8, and TLR9 (Fig. 5A and **Table 5**)  Expression of toll-like receptorsTLR2TLR3TLR4TLR9TLR1TLR7TLR13TLR8

Paper: PMC4876452
